Source: Rummagene, which extracts columns of genes from supplementary tables. Genes are given as human symbols even where the study used another organism, and not in the table's order.

Genes (5): MMP2 PLCG1 MMP9 ABCB1 GAPDH
Column: ijbsv16p1427.nxml--Gene
Caption: in previous studies 41,48. The primers used for quantitative PCR are described in Table **2**  Primers in quantitative PCRPLCG1MMP2MMP9ABCB1MRP1P62GAPDH

Paper: PMC7085223
